Paper: PMC4052882
Source: Rummagene, which extracts columns of genes from supplementary tables. Genes are given as human symbols even where the study used another organism, and not in the table's order.

Column: BMRI2014-539607.nxml--Fractions
Caption: P. minus. Fractions of EtOAc extract displayed better antiproliferative activity than the crude extract (**Table 5**)  IC50 values of different fractions from EtOAc extract of P. minus on HepG2 cell lineF1F2F3F4F5F6F7
Genes (5): ATP5PF F2 F3 F5 F7
